Paper: PMC11331843
Gene lists read by software from the paper's tables and supplementary files (Rummagene). Names were converted to human gene symbols, whatever the organism studied; row order is not kept.

Column: bmjopen-14-8-s001.pdf-7-S19
Genes (5): RPS21, RPS24, RPS25, RPS20, RPS23
